Paper: PMC12387383
Source: Rummagene, which extracts columns of genes from supplementary tables. Genes are given as human symbols even where the study used another organism, and not in the table's order.

Column: marinedrugs-23-00331.nxml-Table_2-Gene_Name
Genes (19): ACE, AGTR1, AGTR2, AKT1, CASP3, CTSB, CXCR4, F2, GHRL, IL1B, MMP2, MMP9, MTOR, PLAT, PLG, PTGS2, REN, SRC, STAT3
